Paper: PMC7970757
Gene lists read by software from the paper's tables and supplementary files (Rummagene). Names were converted to human gene symbols, whatever the organism studied; row order is not kept.

Column: fonc-11-620674.nxml--Primary_antibody
Caption: and Bluing Reagent for post counterstaining. Details of the analyzed genes were listed in **Table 5**  Genes used in immunohistochemical analysisACTA2CD206MMP-2VIMCALU
Genes (5): ACTA2, VIM, MMP2, MRC1, CALU
